Paper: PMC9353335
Source: Rummagene, which extracts columns of genes from supplementary tables. Genes are given as human symbols even where the study used another organism, and not in the table's order.

Column: DataSheet1.XLSX-Supplementary_Table_1-Unnamed_10
Caption: Click here for additional data file
Genes (5): ENO3, MFN1, PRKN, GGPS1, PGAM5

Column: DataSheet1.XLSX-Supplementary_Table_1-Unnamed_11
Caption: Click here for additional data file
Genes (5): RPS27A, SRC, GAPDH, MFN2, HMGCR

Column: DataSheet1.XLSX-Supplementary_Table_1-Unnamed_12
Caption: Click here for additional data file
Genes (5): HMGCS1, GAPDHS, SQSTM1, MTERF3, ULK1

Column: DataSheet1.XLSX-Supplementary_Table_2-Supplementary_Table_2_The_results_of_Univariate_Cox_regression_analysis_in_TCGA-PAAD_cohort
Caption: Click here for additional data file
Genes (26): CSNK2B, TOMM20, SRC, UBC, VDAC1, MAP1LC3A, PGAM5, ATG5, CSNK2A2, PINK1, TOMM22, TOMM7, SQSTM1, CSNK2A1, MTERF3, MFN2, TOMM5, RPS27A, ATG12, MFN1, TOMM40, UBB, ULK1, MAP1LC3B, FUNDC1, UBA52

Column: DataSheet1.XLSX-Supplementary_Table_4-Supplementary_Table_4_Hub_genes_in_grey60_module
Caption: Click here for additional data file
Genes (213): KCTD9, AKAP13, CERS6, CNOT1, HERC3, FCHO2, DOCK1, PLEKHA5, TAOK1, SLK, RECQL, SWAP70, AHR, SESTD1, SOCS5, RNASEL, MIS18BP1, HIVEP1, SMC4, NF1, PRRG1, MINDY2, GOLIM4, NFATC3, ELF1, ARHGAP21, SH3D19, CAST, CHD9, CCDC6, PTPN12, FOXN2, ITPRIPL2, PALS1, KDM5A, NRIP1, SLC25A24, CSGALNACT2, SERINC5, CLINT1, AKAP11, TEAD1, B4GALT5, ANKRD50, APAF1, ITGB1, CDC42BPA, ITGAV, SPTLC2, GLCE, WDR44, CMTM6, ARHGAP12, KIF2A, ETV3, PIK3CA, ASAP2, ARHGAP42, PTPRK, ERAP1, FYCO1, UBR5, FRRS1, NBN, RASAL2, FER, FNBP1L, ARFGEF1, ADAM9, ADAM10, MTDH, LUZP1, CD2AP, BMPR2, SKAP2, CCSER2, SINHCAF, ASXL2, TRAPPC10, NCOA4, HIPK3, CHML, NEK7, KIF5B, ANO6, TMX1, M6PR, NCOA3, MYO1E, AFAP1, TIPARP, CTNND1, PDZD8, ADD3, GNL3L, ATF7IP, PRKDC, ADAM17, ZNF281, CBL, REEP3, ZBTB38, ERLIN1, SH3RF1, EFR3A, CCNG2, KIF16B, SPTBN1, MEF2A, NCK1, TMOD3, CRIM1, ATP11A, PARD3B, FNDC3B, IGF2R, CYFIP1, RELL1, DST, VCL, ROCK1, ANP32E, FGD4, KAT6A, APOL6, OSBPL8, ACBD5, SNX6, UTP25, BCL9L, AHNAK, ELF4, FMN1, ZNF217, CLCN3, ARAP2, SETX, SLC30A1, NCOA2, ABHD2, LRRCC1, PHACTR2, LRRC8B, WASHC5, MFAP3, GOLM2, DPY19L1, PDP1, OSBPL11, SMARCC1, B3GNT5, RAB8B, DDX21, HPS5, CHM, ZDHHC20, RAPH1, SNX18, BACH1, PIAS1, NPTN, WDFY1, SETD7, USP32, MIB1, REST, KRAS, UBXN2B, GPD2, TAF1A, MYO6, ARHGAP5, MAPK6, WWP1, EPS8, SLMAP, PDLIM5, RNF169, LRBA, ATP11B, SUSD1, USP34, CTTNBP2NL, TJP1, SRGAP2B, MACF1, DNAJC13, PCSK7, EEIG2, TRIO, ATL2, TP53BP1, ATP13A3, PARP4, NT5C2, TMTC2, GALC, MED1, NEDD4, IARS2, SLC35A3, MAML2, TGFBR2, TEP1, SGMS2, ATXN1, RNF213, OXR1, PEAK1, FRMD4B, DIAPH2, ACSL4, SEC23A
